Paper: PMC11550248
Gene lists read by software from the paper's tables and supplementary files (Rummagene). Names were converted to human gene symbols, whatever the organism studied; row order is not kept.

Column: 10495_2024_2025_MOESM1_ESM.pdf-1-P39
Genes (7): SRFBP1 CASP1 ARHGEF7 ZNF398 TUFM TP53 ST13
